Paper: PMC7576238
Gene lists read by software from the paper's tables and supplementary files (Rummagene). Names were converted to human gene symbols, whatever the organism studied; row order is not kept.

Column: ACEL-19-e13248-s001.xlsx-Sheet1-Symbol
Caption: most significant fold change between 20‐ and 70‐year olds are listed in Supplemental File **S1**  File S1  Click here for additional data file
Genes (1477): ATG14, VCAN, BRD8, C1S, SLC37A3, ALOX15, VWCE, CEP19, RASA1, REXO2, COPS2, RIOK2, BZW2, FOXP1, ZFAND2B, BCLAF1, DOK6, TBC1D32, SLC43A3, RSL24D1, WDR59, STK32B, AHI1, ZMYM6, FUS, PCDHGA8, TMCC1, PAN3, TCERG1, SLCO3A1, RADX, TMEM14C, MRPL36, HP1BP3, MRPL19, FAM20A, SLC25A28, PSMD10, MZF1, FST, KDELR1, RUFY3, AHSA1, MPZL1, SNX1, SIVA1, RPS11, CFAP70, PRPF38B, PALM, SYVN1, ZFHX3, NOA1, PACS2, ZNF629, C1RL, DBN1, VPS18, SLC23A2, TPMT, GPATCH8, CAPN15, CCT5, CCDC6, PI15, CCDC50, SHMT2, ZNF700, SSNA1, SSBP2, MRPL3, MRPL44, OPN3, P2RY14, MAPK1, TENT2, SMPD1, NCOA1, HOMER3, CRNKL1, ATG13, MRPL58, HPS5, ANKDD1A, OSR1, SF3A1, PTEN, PTPRS, KCNT2, EIF2A, MACF1, SLC27A1, ZNF438, NDUFAF4, MED16, ZNF449, TARBP1, GDI2, NRG1, ROBO4, ADO, CELF6, TOM1, ZNF385B, CD1E, PCDHB10, PRKD3, RAP1GDS1, CCT7, COX19, RFNG, NCOR1, MMP2, CREBZF, FOXP2, RPA3, ATP6V0A1, SUMF2, EGFR, NMUR1, RPS5, N4BP2L2, GDF10, SMAD3, BNC2, ATP5PF, ACTR3, ATP5MG, AKAP10, PLS3, PNPLA4, HAUS7, SMIM7, EWSR1, GUCA1B, NFIX, OGA, CD248, RPL37, PCSK5, RPL39L, NDUFAB1, PHF7, SETD1A, POLR2G, SRSF5, PXN, PHC3, SENP7, NDUFB4, SNX9, ZNG1E, MRPS24, THBS4, KHDC4, PCOLCE2, ZNF573, ASF1A, MATN4, MED15, TP53INP1, THSD4, RAD23B, RNF146, NAP1L3, NALCN, PTPDC1, ZNF177, RPS23, PKIG, MAST2, SNAP29, PRKAB1, COX5A, DNAJA1, CDKN1C, COX18, GLIPR1, BAX, MED21, TOMM6, COX17, SMAD4, COG3, ALKAL2, SDF4, CUTC, SP110, LRRC32, USP48, THY1, SPON2, GRK4, TXNL1, FLCN, FAM180A, PLAGL1, PLEKHF1, SLC8B1, CPVL, PARP6, PWWP2A, SRSF9, UBOX5, TYW5, RILPL2, SREK1, RPS15A, FOXRED2, PTPN11, NSMF, NDUFB3, PPFIA1, MSANTD2, RICTOR, ATP5MC2, MASP1, SFT2D1, SIAH2, YKT6, SPTAN1, HNRNPA2B1, MFAP4, SNX24, SPATA18, PPARA, PYURF, SLC1A4, TMT1A, ZNF142, U2AF1L4, ARHGEF7, FAM111A, SLC9A8, ASH2L, RBM39, PCDHB4, SGSM2, ADAM32, MFSD8, SDCCAG8, VEGFD, CCDC117, TMEM168, BTF3, GAS7, CENPV, SLC35F6, PRMT6, PTBP1, SETBP1, GREM1, PRPF38A, ACAD11, RBM6, GNB3, DND1, DPH7, PRDX6, PKIB, ZDHHC6, TMEM62, SOD3, MEX3C, CETN2, SLF2, TKT, AKAP9, CHRD, MLH1, GABBR1, MICOS10, HSPA8, WAPL, NOP10, SRRM2, ARFGAP1, PROSER1, BLCAP, TUBGCP3, RPS7, SLC44A2, MRPL42, JAK3, ANKRD36, ZNF256, COPZ1, HOXC6, SON, INF2, CNIH4, HIBADH, PML, ALKBH7, TDRD6, ZC3H15, PODN, ATP5PB, LSM10, SERPINE2, TMEFF2, TMEM115, ASB1, TRA2A, PEF1, ABHD18, CCDC149, RPS10, NPFF, PI16, PCYT1A, QRICH1, SLC9A1, OST4, ITGBL1, ABHD12, NDUFA11, APPL2, VASN, SUGP2, CHD9, ABCA6, YARS2, PHB1, RBMS1, PAFAH1B1, ZNF638, DPYD, RPL30, JPH2, TOMM5, BBC3, FOXO1, IFI44, INMT, ARIH2, RMND5A, METAP2, GGA1, NUP85, ZNF517, KLHDC1, PEX39, RPS17, MBD1, ANKRD10, SOX2, DHRS12, LRP10, AEBP1, NAGLU, THBD, LENG8, DMAC1, ZNF579, HDAC2, MARK3, MGRN1, GARNL3, SC5D, CMTR1, RBCK1, RBMXL1, PRRC2B, ASB6, PAXBP1, GPATCH2, ADD3, ZNF280D, CHCHD2, THBS2, ZXDC, SLC45A4, CAPS2, IRS1, UACA, TPCN1, COX11, ARPC3, AMFR, UBR4, RBM33, TRMT13, KANSL3, FOXO3, SIN3B, AP1S2, TOP3B, HPS4, LSM6, SDC2, SRPX2, UCHL1, CFAP69, NRF1, FAM193B, DNAJC10, ZSWIM8, MFF, RBBP4, WDR33, VPS35, ARL6IP1, RPL9, USP45, RAB12, EPG5, HNRNPK, SEC11A, ANAPC13, CWF19L1, KLHL5, LAMP1, NAV1, RALA, LTO1, F3, SHISA3, DYM, FHIP2A, MRPL53, NUCB1, DRAM1, ZNF451, IGF1, ECE1, ACKR2, YIPF2, THRA, ACD, RERE, WNT5B, ARHGAP21, LTBP2, CPE, SPATS2L, VPS13A, ASTN2, AHCY, ATP6V1D, DOCK4, DNAJC24, PTPN3, RPL14, TBCD, MYOT, TOM1L2, CNOT1, NPHP3, GBA1, ISCU, WDR11, INTS10, ATF1, NPR3, NIT1, SPAG9, KLKB1, MED28, RPL41, KIF3A, METTL17, SUPT4H1, RPL23, PCDH9, ATG2A, RSAD1, ST3GAL5, PRKACB, IFT80, ITCH, ZNF333, HIVEP3, SH3PXD2B, EIF3J, FHIP2B, NKTR, TMEM258, FGF14, PSTK, MDN1, JTB, COL6A2, C1orf21, PIWIL4, PARP3, COG1, CDC37L1, AP1M1, RPL6, CUL9, MPLKIP, TIMM8B, MFGE8, FADS1, MAP2K6, COX7B, C19orf18, SPOCK1, SNRNP70, FBLN2, CISD2, BCL10, TNKS, SGSH, ARHGEF10L, HGS, TMEM67, TBC1D13, LARP1, NDUFB2, MAPRE1, HSD17B8, ARHGEF10, HADHB, LIMCH1, CISH, MRPS33, PSMA5, SLC30A2, FKBPL, NR2C1, WDFY3, GRIN3A, CWF19L2, ATP6V0A2, PLEKHG5, TDRD10, GTF2F2, ORC2, SAMD4A, TCEAL8, GOLGA1, COMMD7, GLRX, PRRT2, MNT, UBE3A, SMG6, BET1L, EIF2S1, NDUFA6, SERP1, CNKSR2, POLI, PHF20L1, ABI3BP, COA3, RIOK3, COX16, PHF3, UQCRFS1, CCDC93, CSAD, IL6ST, THUMPD2, MAN1C1, NTRK2, VCPKMT, FLYWCH1, CRY2, SF3B1, UBB, DYNLL1, CLEC10A, EOGT, LRRC8C, RPS24, PDIA5, PCDHB2, PAPOLA, TCIRG1, DR1, UBE3B, EIF5, ALPK2, ZNF549, PTN, TDP1, PAPLN, OPTN, RBPJ, BCL6, MLLT10, ZCWPW1, RUFY2, RAD9A, UQCRQ, CEP95, HDAC7, PRR5, GOSR2, TTC17, WWC2, EPN1, ERMARD, ATOH8, AAK1, PTPN23, PCCB, STEAP3, CLIP4, ODF2L, CACYBP, CPEB1, STMN1, WDR91, ZBTB40, RNF215, RNPS1, GLRX2, VPS33A, ENY2, WSB1, SDHC, GTF2A2, RNPC3, ADGRB3, IFT172, MCM3AP, AMY2B, SH2D4A, LY86, STARD9, KIZ, ADAMTS13, DNAJC19, FBN1, HDIP1, STAB1, HSF4, HECW2, ANOS1, RBM19, ANKS1A, TPCN2, ST13, FXR1, EPB41L2, STEAP1, ELN, SGCD, FBXL17, GALK2, IGFBP5, C3orf38, SAMD4B, RSKR, RPL21, FOXK1, TARS3, CDC50A, IDI1, MFAP1, RPS6, ADD1, NECTIN3, PTGES3, ZNF618, APH1B, ERMAP, IGBP1, DDB2, VPS33B, CTIF, NLRP1, HRCT1, LYSET, ATP5PD, ACAP3, CTSA, ELOVL5, DNASE2, DYNC2I1, CAMSAP1, RAB18, ADA, PLEKHM1, VPS37A, MAPK14, SLITRK3, NOVA1, MAP4K5, ZSCAN30, INTS13, VTA1, HMGCS1, CD99, ASXL1, ANKRD6, ZNF644, RBM25, EIF3K, MCTS1, NEK8, PI4KB, EIF3L, TRIM9, PPFIA2, CSRP2, ANKRD28, SCO1, SMPD4, SPG7, CUEDC2, HNRNPA3, EIF3E, SUN1, FBXO22, ZWILCH, COPS5, METTL15, MUTYH, DDX39B, ANKS3, CDK12, ZNF507, TRANK1, MCCC1, ZNF682, STRBP, CIRBP, AASS, BET1, NCSTN, SYDE1, DAZAP1, PNISR, RANBP17, NOD1, TNRC6A, USP40, NPC2, GNRH1, LPIN3, PRKRIP1, UBE2E1, PAPPA, LRRC58, MON2, ADAMTS17, RPL13A, DLAT, MED6, XRN1, EGLN1, FMO4, CLCN6, ZNF395, EFCAB14, HMCN1, RUNX1, MYCBP, ATP5MC3, CENATAC, FGFBP3, SEMA3A, ABCA8, UBE2J2, RPP30, LYRM9, KIAA2013, CDC14B, CKS2, SET, SNED1, RAB4A, KHNYN, ELF2, IRAK4, GRB10, KIAA0586, GAA, TRPC1, SUB1, EPB41L4A, PEAK1, LYPLAL1, STXBP5, VPS29, ATPAF1, PTPRA, DEK, RPL17, NTM, PDE6D, VENTX, WDR37, SLC25A27, SLC25A46, ANKRD50, HS6ST2, PRKAG2, ADAM33, NKD1, LGR5, SAPCD1, ZFHX4, OTUD3, RARS2, ZNF419, MTHFD1L, SHOX2, NDUFB5, PTGES, YTHDC2, LRP4, CHERP, DCAF7, ATP5MF, ZDHHC8, SMARCC1, SLC27A5, RIT1, CDK3, CRELD2, SRSF6, ARGLU1, SDHB, GABARAPL2, PPP3CA, RPL10A, DIO2, RTCA, RBM17, USP30, ANKS6, TMEM97, CDKN2A, CORO2B, CNTN2, NFATC4, TSC1, RPL22, RGMA, AKR1A1, MEF2D, ATXN7, DPP4, SLC25A45, YJU2B, NDFIP1, XG, THOC1, XPC, ITGA9, SNRPD2, PPP2CA, TTLL3, DAD1, CAPRIN2, UBXN6, TRAF5, HEXA, PLXNA1, DOCK9, TRIM13, IDS, GRIK2, ATP5MJ, HTRA3, STK36, ENPP1, CIZ1, H2AZ2, AFDN, SMNDC1, PRPF40A, CORIN, PPFIBP1, FSTL3, LNX1, PLEKHM2, SSR3, ADAT2, STOML1, CIPC, CHCHD1, APP, TOMM22, TRIM66, COQ5, COX6C, NCOR2, H6PD, ATP10A, ABCA1, ELOVL7, MTHFR, DHX57, QPRT, SH3BP2, EPB41L1, RAB28, PSMB2, FILIP1L, ATP5MK, SDF2, SECISBP2, TGFBI, HMOX2, ATG3, PRNP, NAV2, HAPSTR1, PPIL2, UBE2W, PDHB, TNFRSF21, GLS, STS, STEAP2, CPSF1, SLITRK2, MEF2A, TRIP10, KHSRP, IFFO1, C1orf54, CYB5A, PDE8A, CD99L2, C14orf119, DONSON, ITPRIPL2, SDC3, CEP126, LMO3, CAMTA1, TRAM1L1, RPL15, RAI1, FCHSD1, COPS4, ROBO3, NPEPPS, DNPH1, LIN54, SEM1, STK24, RPSA2, PRKCA, EXOC1, OTULIN, RABL2A, RAN, RINT1, CDC42EP3, PTPRG, MRC2, GDF15, DIRAS3, SELE, GPALPP1, PIKFYVE, AR, EIF3H, ETFA, ZMAT3, ERH, TIAL1, ZNF224, OVGP1, PCNX2, SEMA3B, GOLGA2, PCBP2, LCOR, NDUFC2, STT3B, STAU2, CRIPT, NDUFB11, GTF2H1, ENSA, LTBP3, MEGF6, C1orf52, EFNB3, ABCA5, STAT2, GNS, SLC35E3, CILP2, MSH6, TRIM52, OLFML2B, PFDN2, LTBP4, KDM5C, TTBK2, RPL24, RAD54L2, NRBF2, KMT2A, RTRAF, RCOR3, ABCA9, DBI, HSPD1, ACVR2A, SLC25A37, POLR3G, PPA2, IL1RAP, JAZF1, DAP3, ZMAT1, TMEM167A, STX16, SLC36A4, ILKAP, H2BC21, SZT2, HCCS, FYTTD1, DST, MMADHC, BRD9, CHCHD7, POMT2, DNAJB12, DPY30, SMG9, HDC, KMT2E, ATG12, SPON1, SLC30A7, METAP1D, TRA2B, SAMD11, LMF2, AACS, SENP6, MRPL18, RBBP6, RBM23, FDFT1, CCDC85A, PHLDA3, NPAS3, SERBP1, ADGRD1, EIF4E2, IFTAP, INPP5E, PIH1D1, MDM2, USP7, NDUFB8, TIMP2, TXNDC15, ADNP2, MAP3K2, PRLR, SARNP, HSPH1, AKR7A2, COL16A1, AP3S2, HIKESHI, UQCRC2, SMARCD2, CNIH1, MRPS25, COMMD4, HSPE1, RCOR1, LUC7L2, TNS3, EIF2B5, DDX17, EXOG, CYP21A2, CDK5RAP3, RELCH, CCNL2, ADAMTS2, SORBS3, THEM4, TIMP3, TRIO, CDC26, ACADL, MRPL33, TMEM127, TRAPPC2L, SUSD5, ISLR, WIPI1, SENP8, PDCD7, ATP6AP2, DUSP12, SERPINA3, SF1, PRDX3, MAN2A2, GDI1, ATOSB, ANKFY1, MAVS, AP4B1, GATAD2B, ROBO2, FYRD1, EIF2S2, AKAP8, POU6F1, RFT1, AUTS2, UBE2G1, FBXO34, COPB1, BLTP1, RORB, DYNC1LI1, LUC7L, MRPL13, PDGFD, CTTN, IL15RA, BCL9L, ITM2C, SRRM1, ANAPC5, CIC, NUMB, RPL31, SLTM, PROS1, PRRC2A, GPC3, MFAP5, GLI2, FOXJ3, D2HGDH, KLRB1, MRPL45, PPIP5K2, RHBDD2, BEX4, SDHD, RBM4, CYCS, ELAVL1, NFIC, TADA2B, PTCD3, DYNLT1, RUBCNL, SH3RF3, SFSWAP, TMEM222, EIF3M, RABGEF1, NDUFA12, SNRPE, MRPS17, KGD4, NSMCE1, MFSD6, POFUT2, PEX1, RHBDF1, CFDP1, PTPRM, TMEM126A, ABCA3, MAN1B1, FNBP4, LEMD2, PIAS3, DLST, TMEM35A, CCT4, LGR4, FMNL2, SRSF11, CSE1L, EIF3B, EDA2R, ATP6V1C1, SLC38A10, CFAP410, ALPK1, PSMB7, WASHC3, LSM3, PIK3IP1, PDGFRB, KLC1, ENDOV, SMIM13, CKS1B, RIPK1, MKLN1, MICALL2, U2SURP, WDPCP, TSPAN2, NEDD8, SMU1, STIM1, AKAP13, TGFBR2, SMC5, NOX4, ATG2B, C1R, NINL, CSNK1E, TMEM267, LRP1, ZRANB2, RPE, NFAT5, DOCK5, CACNB4, SIGLEC1, UBE2F, RHOT2, MXRA8, SLC25A3, NREP, RBMX, SDHAF3, NDST2, PLIN2, PIGB, ANKRD11, CEP164, CLU, SSC5D, RPL10, TTI2, DCAF8, ALG13, VAPA, TOP1MT, OSBPL7, PABPN1, QTRT1, ZMYND8, CLCN7, PNPLA7, RBM8A, USP33, COXFA4, GPR107, SSR1, YIPF4, MAP1LC3B, TTC21A, PLVAP, PCNX1, ARMC10, MPC2, UBA1, TTC14, PGR, PRICKLE1, NACA, RBM7, SNAPC4, FAM20C, ZDHHC14, FBXL20, TSPAN8, ARL5A, EIF4B, SUMO1, PSMD8, CCDC152, FDXR, RNF185, EBLN2, FAHD2B, SHC1, SNRNP27, RAB11FIP3, DENND2A, AZIN1, SSU72, JAKMIP3, PAFAH1B2, USP53, MIA2, DZIP1L, PLEC, PAIP2, AP3M1, PAX9, PNN, BAG4, SLC39A13, GPATCH2L, SCML1, POLR2K, WAC, NHLRC3, SNRPA1, GPX3, TNFAIP2, CHL1, RASA3, EIF2B1, BAG5, APBB2, LSG1, ME3, ZDHHC7, TRAPPC10, PLA2G12A, KCNK2, FBXO42, EIF3F, CSNK1A1, MRPL48, HSPG2, MSS51, TRIM22, RBMS3, KAZN, SNW1, MYO6, OSBPL9, CARMIL1, FPGT, NRP2, ADM, MAST4, VAMP4, BAZ2A, HSBP1, DCAKD, GDPD5, ARFGEF3, SNX14, SV2B, UVSSA, TAF12, L3MBTL4, CP, WDR26, EIF1, FERRY3, BICC1, BACE1, AFF1, TMEM65, MAFB, CXCL14, UNK, LIMA1, GREB1, TPRG1, MAP1A, DENND1A, UBE2N, HACD4, DCLK2, ALG9, HEXB, CHRDL1, RETREG3, CTBP1, DMTF1, NHS, AFF3, ACADM, HMGXB4, TK2, HSPA12A, RAB11A, SMOC2, ASAP3, GHITM, DNAH1, BBS2, NSD1, ACCS, CYTH3, CCDC171, PLBD2, OSTC, SCARB2, ATP5PO, CAST, ZMYM2, USP24, TGFBR3, MRPS14, PLXNB2, FAM220A, PMM2, UBE2D2, RBM14, AMT, PGM2, HCFC1, RPS27L, NAP1L2, POU2F1, RPL19, XAF1, H2AZ1, SIPA1L1, RTF1, BLOC1S3, TUBGCP5, PCMT1, LRRN4CL, MAU2, PRIM2, ZCCHC4, CBFA2T3, SH3BGRL, UQCRB, CLNS1A, GON4L, DENND3, LEO1, ZNF626, FKTN, SUMO2, DNM1, THOC2, ZNF384, MFSD1, SPARCL1, TNRC6B, PLXNA2, ASAP2, JAM2, ZEB1, COX7A2L, CCT2, GABRE, MYSM1, EPS8L2, EEF2K, RNF216, CLPTM1, ATP6V0E1, HMGCR, EIF1B, MSTO1, HSP90AA1, TMEM175, UFC1, MAP2K2, CTSB, CADPS2, MGST2, PRDX2, ARHGEF11, CD46, EEF1B2, ZNF518B, PRRX2, RTN3, NOL11, MGP, DTNBP1, CSNK2B, GLRX5, GALNT12, ZMIZ1, UBE2E3, CCDC14, INSIG1, LRRC49, SHLD2, DLD, MDM4

Column: ACEL-19-e13248-s002.xlsx-Sheet1-Symbol
Caption: fold change between young and older aged donor fibroblasts are listed in Supplemental File **S2**  File S2  Click here for additional data file
Genes (1189): FASN, TBC1D8B, MCC, CYB561A3, SFRP2, BCCIP, FAM110B, CASP10, DUSP10, CAMK2G, NR0B1, TNFSF9, ASS1, PAK3, UBIAD1, ALPK2, NTNG1, CCDC3, NDUFA3, TBX5, HPS4, MRPS17, SDF2, OR6A2, PLA2G4C, RPL35, HIF1A, ARL6IP4, EPB41L5, ENSA, SEC11A, CYBRD1, CRLF1, ZNF22, NSMCE4A, COG6, ZNF318, MSL2, MRPL32, PTGER3, ECI1, ADGRB2, ADAT2, ECE2, SREBF1, TYROBP, TNPO1, ATP5F1D, LGMN, DIXDC1, CAV1, BANP, SLC16A1, CLIC4, WDR75, PDHA1, CDK5RAP3, SIGIRR, FSTL1, MKLN1, MPZL1, PHF5A, EPG5, NUBP1, BRD9, TADA1, TIPE3, ZNF721, HK1, ALKBH2, COX5B, GALK2, RCOR1, TMEM39A, SH3BP1, TMEM222, TRIM39, ANKS1A, CYB561, DPH7, MEDAG, SPECC1L, RPS15, ALDH1B1, SLC9B2, SSBP3, MRPS21, AP1S2, UBXN11, ANGPT1, EHD1, RANBP3, ZNF223, EMILIN2, BLOC1S1, DCAF7, METRN, PSMB1, ATP2A2, GNPNAT1, ATP6V1G2, SPARC, KIN, EXOSC8, SPHKAP, EEF1D, HDAC4, CAST, RTL8A, ABHD14B, GPC4, CEP70, LIFR, PRSS23, CACHD1, SCD5, ITPRID2, PSMF1, POLR3C, SETD7, SF1, FLYWCH2, RPS6KA2, GCAT, MRPL21, KHDRBS1, PCNX2, PIBF1, SAAL1, VRK1, PNPO, HCLS1, RNH1, LDB2, LYN, FZD7, ROCK1, HSPB7, ERCC6, SMARCB1, ZMAT3, FNDC3B, ATP5MJ, EPS15, RUFY3, PIN4, PML, FAABTP, ZSWIM7, POR, TRIM28, PRMT6, SLX9, ANKS3, COQ2, THAP9, CFAP410, DIP2B, MRPL9, ERH, SULF1, PPIH, ARAP3, LCORL, RPS25, NSDHL, RPL36A, ZNF76, WRAP73, TPRKB, ABLIM2, DEF8, LENG1, PRR16, HAS2, NACA, SLC16A7, MARK3, RBIS, ARCN1, PCYT2, FAHD2B, CLASRP, TMEM65, RUFY2, NUBP2, PAX8, TOP1MT, NDUFS7, ERC1, TCTN2, AMACR, THOC6, THY1, CYB5B, SORBS3, TPST2, SCAF1, MRPL30, RNF216, DDX54, FAM174B, MRPL17, STX2, CRABP2, ZNF805, SRSF6, DDX39B, PIGG, NXN, ETFB, RSRC1, MRPL43, RELN, EBF1, CSNK1G1, COX7B, RPS28, LUZP1, GPATCH2L, BCKDHB, EIF2B2, DYRK4, SNIP1, EXOSC1, FAU, SNRPE, UQCC3, CALD1, DAGLB, ZNF518B, FAM149B1, LIPT1, VPS11, PCYOX1L, CNPY2, PPARG, ATP5MK, RAP1GAP2, PSMB7, MOB1A, RALGDS, HECW2, XYLT1, SLC25A29, SLC23A2, TMEM230, HSPH1, CCDC8, PMP22, LDOC1, NREP, MALT1, NIT1, FBXL20, ROBO4, DNAJC4, DNAJC17, MRPL47, BBS2, RPL36AL, HSDL2, MACROH2A1, ESYT2, CDH13, PAXX, POLR1F, OAS2, CCDC80, LOC730098, HNRNPA1L2, ISYNA1, MRPS31, PCYOX1, ABI3BP, RPS6, NSL1, SDC3, TXNDC17, GLCE, CMSS1, UIMC1, EPS8, SLC39A4, CHST2, PSMB10, SVIP, SLC6A15, CRIPT, NDUFB7, FAM20B, APOC1, CERS6, NEK7, FAM3C, SERPINE1, MMUT, ST7L, SLC31A2, PPP3CB, CALHM5, GGA3, PDCD5, MPND, RFC1, ATP5ME, NALF1, RPS3, LLPH, CORIN, CALML4, SPEG, COMTD1, COLEC12, KIF5A, SCRN2, SPPL2A, THUMPD2, ZNF593, PRR4, EPDR1, LAMA1, TSPAN14, FGD1, VIT, GPATCH3, TAF9B, SPIRE2, PTBP3, SCYL2, EPHB4, LNPK, TRIM24, RPL31, MEIS2, RSL24D1, BCKDHA, PCYT1A, LONP1, ARMC5, PLXNB3, DRC8, STX18, GRK4, PTGER1, TIMM10, MEF2C, CPNE6, ADAM17, ARHGAP42, NEDD4L, PGM2, SRPRA, ERO1B, MBIP, LAMC2, ABHD8, LASP1, ARID5A, SYTL4, PET117, INTS12, MAGED1, EPHB1, STS, RPL22, RPL37, LONP2, FOXRED1, HCFC1R1, FAXC, LRFN4, MESD, CNIH3, TRNP1, TMEM256, TAF9, SAFB2, NDUFA2, PSMD3, C1orf56, ABCC6, YBEY, KIF3B, FERMT2, MNAT1, TENT5C, CFDP1, SRPRB, CEBPG, BKGD, NOPCHAP1, RPF2, NEK6, RBMX2, INPP5B, RPS4Y1, CACNA1H, PPP6C, HMGB3, YWHAE, GMPS, ZFP91, RAC2, SLC43A3, PLCE1, RPS23, NPEPPS, ADAM12, MRPL23, NTF4, DRC4, MIF, ZNF205, PCDHB16, CHCHD10, EYA2, RNF152, FGF13, MKRN1, ZNF256, RPL18, SLC12A7, NPR1, DNAJC25, CCDC12, L1CAM, SLFN5, HSPBP1, N4BP2L2, CAVIN2, SLC39A8, PAWR, RYBP, AP3M2, CEP15, EID2, EFR3B, TPRG1L, APTX, PTPA, B3GLCT, ENY2, SAP30BP, PGBD3, GHR, FGF7, SNX24, CYP27C1, SEMA3F, H4C12, VSTM4, RPL5, TLR4, FNDC5, LPCAT2, TPM4, NICN1, GADD45B, H4C11, LMCD1, SMARCE1, DIP2C, LACC1, NME3, ELAC2, AGFG1, DEPTOR, TOM1L1, IFI27, PTMA, PEX39, BEX4, SMARCD3, PDLIM5, PRKRIP1, CARD6, TOM1L2, SYTL2, COTL1, VCF2, ERLEC1, RIN1, BICC1, SLC39A6, PDIK1L, GALNT2, WTAP, CLMP, PWWP2A, ACSS1, ACBD3, APBA2, OSGIN1, RPL8, MICOS13, LRRC25, JCAD, MRPL48, SPN, CCDC59, MTREX, HDGFL2, VKORC1L1, SNRNP48, NOP53, CUL3, SLC4A8, MSANTD2, CDKL3, KRTAP4-8, TTF1, CD58, ABCC4, CLIP1, TMEM121, NCOA3, XYLT2, NDUFB1, PIGX, DEAF1, MSH5, THOC5, POLH, FYCO1, PSME4, COL11A1, GTPBP8, ZNF608, KLF6, COA8, IMP3, PSMD4, GGNBP2, RGS10, HAGHL, MRFAP1L1, SLC25A43, TAOK2, UCK1, SLC12A4, PSMA6, TSLIG1, SCARB1, PDE8B, GADD45GIP1, MPHOSPH6, PTPMT1, PSMG4, MFAP5, OLA1, RPA1, TPM1, PDE4DIP, GTF3A, FBXL4, RPL36, SPTBN1, BNIP1, CASP8, TAF12, PDE8A, GNRH1, SNRPA, TOR1AIP1, MBTPS2, MGME1, LIN52, LARP1B, PNMA8A, INO80B, UFSP2, STK32C, GREM2, FAM114A1, ARSK, P3H3, SGF29, FAM217B, ANK1, SPOCK1, DNAJB4, ELP5, MBD1, TRAPPC10, MRPL40, COL5A1, CNGA3, ZNF195, C6orf120, DNAJC2, ARIH1, COL1A2, GPX3, NDUFA6, PAK1IP1, HNRNPC, MKS1, ARHGAP29, POLR3D, KRABD4, LRRC1, RPAIN, ZNF516, TJAP1, NETO2, ACOT13, PTPRN2, INO80E, GPSM3, CXCL14, NDEL1, BAG1, PSME2, RING1, UTY, COMMD3, TARS1, MTMR6, BCL3, SNRPF, PPP2R3B, DOK4, SPRY3, RAB38, RPS2, LAMP2, NT5C, SF3A3, TAPT1, ITGBL1, NES, ST7, ASAP2, NDUFC1, SRRD, SCLT1, MAN2A1, R3HDM4, FBXO25, ADD3, SNRPB2, CWF19L2, RENBP, CARNS1, MVK, PEMT, MRPS9, B4GALT1, PARL, GPC1, OCRL, MRPL57, PITX1, SLC68A1, LDHA, ENDOV, EDARADD, KDM1B, GNG12, RBM42, CNOT3, SLC22A23, PSMG3, LAMC1, TMTC1, OGFR, PLEKHH3, TIMM44, ZNF25, CES4A, TM7SF2, CTSB, PITPNA, SYNC, RPL7A, FAM180A, CCN5, RAMAC, MRPL34, CHAF1B, SIPA1, HEATR5A, OGDH, CSTPP1, SCAMP1, INHBA, KGD4, WDR1, CCDC124, PTPRN, COPS6, ZMYM3, SNX5, EBPL, PIGZ, SLC39A10, TRIM4, TOPORS, PARG, SH3RF1, EHD3, INSR, CCK, MED17, RALY, MYL6B, LSM7, TMEM50A, GPAT2, PATZ1, TPD52L1, PLPP2, POU2F2, SDCCAG8, THAP7, POLR1E, NFKB2, GNAS, ITGB3BP, ZNF333, RPL24, LANCL1, NSA2, NDUFS2, MR1, ZNF462, SLC7A6, ZFP28, CDH6, RPRD1A, COX11, SEPHS1, NSMAF, ISLR, MSX1, AAMDC, TTL, SPATC1L, SERPINE2, MTX1, STAT1, QTRT1, PARP8, NEXN, MSH6, NDST1, FZD6, HNRNPF, OSGEP, MDM2, TRIM17, SEM1, GDAP1, IFT88, GOLM1, SCYL1, UQCC2, TNNC2, SCAF8, TAGLN, RADX, TLE5, ACP6, EVA1B, DNAJB14, NUP43, TTC32, LGALS9B, MSRB3, PSPC1, SPSB2, CARS1, NMI, PFDN6, SUPT20H, FLRT2, GPR137C, ALX1, GLS, POMC, STMP1, PDCD2, VEGFB, ST6GALNAC4, MAP9, UBL3, COMMD4, GDF6, TOGARAM1, TCF20, BTN2A2, MYH10, CAP1, GCNT1, ROBO3, KCNJ8, PSMB4, NSMCE2, CCDC85B, PSMC4, TBCB, UQCRB, ZNF664, SH2B1, TIMCC, SYNCRIP, TNKS, ACER3, SLC36A1, EDF1, GSTO2, MECR, HSD3B7, CPM, UBALD2, CTDNEP1, CCDC146, ADAMTS4, CAMTA1, FIBCD1, DPY30, SDHAF3, CUL7, CEP290, ARHGEF26, PBX3, METTL16, TIMM8B, PAPSS2, FKBP14, ATP5IF1, HNRNPD, EVI2B, MRPL11, FAT1, CEP63, NIPBL, CD59, ZNF461, KIF3C, GALNT10, RPL4, ZMPSTE24, TRPC4, RPLP2, TPGS1, H2BC12, NELFA, DLGAP1, MXRA7, BTF3, ZNF266, SLC1A1, M6PR, ACP1, FNDC1, TRAK1, GPR68, FAM149A, MPLKIP, PTPRG, FHL2, ZNF511, SLC46A1, STAP2, FBXO36, GRB14, CSDC2, ARSB, THOC1, AKAP8L, RPL26L1, EIF3E, TRIO, GREM1, RIPK3, FAM76B, POLR2I, EIF4EBP1, MEPCE, RRP1B, MYO1E, NGDN, TNS4, CYTH2, PNMA1, HGSNAT, GATA2, MDK, FAM78A, LOX, TPST1, TMF1, PREX1, ERCC1, SH3BP2, NINJ2, SGIP1, CES1, LHFPL2, ZNF85, TMEM39B, FETUB, ZSCAN2, RPL22L1, ZFAND2A, PLAU, HNRNPL, GAMT, PACSIN2, DSG4, FAM193A, SNX25, ALDH2, CELF1, RPS19BP1, PPFIA1, FMN2, PPAN, WBP1L, BMS1, SLC11A2, IL20RB, TIGD7, TM2D2, TRNT1, MZT2B, VPS16, NHLRC1, AKT3, FRMD6, ZNF23, LEPROT, AGL, MVD, PGM2L1, CIB2, ENAH, UQCRQ, ACBD6, SLC16A6, THG1L, C9orf72, STK3, LYRM2, ELMOD2, GLIPR1, DUS4L, MRRF, WWOX, RPL19, CXXC5, KRT18, ARSG, DNAJA3, SEC22C, ADAM8, GPR137B, IGFBP3, NUDT16, EWSR1, RAPH1, HYPK, TNKS2, SGCA, JADE2, MOCOS, EBAG9, COMP, KLC1, ZNF215, CIRBP, DAD1, TENM3, FBN1, NDFIP2, NPRL2, SLC25A23, NOL12, RHOF, XG, TMEM181, ZNF75A, TGM2, RPL29, CAPRIN2, TBC1D20, KDELR3, TMEM18, UBE4A, NUDT2, NDUFB9, ZNF507, ANKRD9, SURF6, DCUN1D2, NFE2L3, CPSF6, RARG, MTM1, GPX8, NYAP1, NAPEPLD, UBE2E1, TPCN1, LSR, SURF2, EFCAB14, GCSH, CAPN11, POU2F3, WDR44, MAK16, MUTYH, MRPS15, TMEM167A, ADAMTSL1, METTL18, ZSCAN16, COX16, MRM3, FSD1, NUFIP1, SET, GLI4, DLG3, GPER1, VDAC3, SHROOM3, SLC16A3, STK24, SERPINB9, POMZP3, TMEM171, TMEM267, SART1, MRPS22, COX6B1, MRAS, CCDC81, DAPK1, ECSIT, MRPL45, CEND1, GFER, LARP4, LRCH2, IRS4, STK32B, ANKIB1, ZC3H15, MGARP, RPP38, SNCA, PQBP1, AKT1S1, CINP, SUPT3H, AASDH, ADAMTS2, TMEM50B, MDC1, ULBP3, TMEM9B, TOR1B, RAB27A, ACAT2, DGLUCY, COX6A1, TNFAIP1, DDX51, ANKRD13D, MYNN, YIPF5, MAGOH, SNAP29, CNOT9, NLRP1, STK17A, HPCAL1, SNRPG, TATDN1, LRRC15, FBXO17, SLC35A3, RPS15A, GNA12, CCDC91, ATF4, FLT3LG, FAAP20, FN1, SAFB, TRAPPC1, JHY, UNG, SURF4, IK, IQCE, MOV10, RPL38, DEMA1, PPFIBP2, MTERF4, BANF1, CDYL, TMX4, TIMM17B, CAMKK2, ATP10D, COA5, DZIP1L, RPL12, MRGBP, RPS7, RNFT1, PRDM5, SELENOO, TMEM47, ANXA2R, RPL23, CTU2, SV2A, CDIPT, DENND2A, CHST11, RPL14, FRMD4A, SRSF3, PFDN4, EFNA4, SYNGR1, NDUFA1, CSTF3, RABL2A, SPAG9, TYW3, ZDHHC1, LIMA1, RPS18, NDUFB11, HSD17B14, NELFCD, CDKN1A, NLRP2, MRPL1, PAFAH1B3, PYCR3, AP1G1, FASTKD3, UTP14C, FOXE3, SPAG7, CCDC51, LIMK2, SDC4, TAFA5, SHMT1, MIGA1, LY6K, PC, SGMS2, SLC25A30, TIMP3, CD151, IL17RD, OXNAD1, MTA1, PMAIP1, TGFBR2, COX7C, MAPK1, MAGEF1, BRD2, HERC4, ETFDH, ZNF559, COL4A1, ENTPD7, SLC7A14, SNX8, IFI44, NCAM2, RRP1, TRIB3, SAMD9L, POLR2H, CEACAM4
